Paper: PMC11297347
Source: Rummagene, which extracts columns of genes from supplementary tables. Genes are given as human symbols even where the study used another organism, and not in the table's order.

Column: 41467_2024_50914_MOESM1_ESM.pdf-9-Gene
Genes (26): CENPF, CEBPA, CAV1, CDK1, UBC, CCNB1, TPX2, HSPG2, CALR, PDCD4, AP2B1, TUBB, PLK1, CDKN1A, HMMR, LRP1, PRR11, AURKA, CDK7, HSP90AB1, DHCR24, GRB2, DLGAP5, CANX, CCNE1, DYNC1H1

Column: 41467_2024_50914_MOESM2_ESM.pdf-33-Gene
Genes (12): CLIC5, ACSL3, COPS5, IDH3G, GATAD2B, GLG1, DOCK9, CD151, KMT2C, GDA, CLIC1, CALCOCO1

Column: 41467_2024_50914_MOESM2_ESM.pdf-33-Gene_1
Genes (12): TMBIM6, TSPAN3, LTBP1, ORMDL1, USP15, NSMAF, TCAF1, SSR2, MRPL11, MARCHF5, SSBP1, SNX6

Column: 41467_2024_50914_MOESM9_ESM.xlsx-DEGs-Unnamed_0
Genes (226): KRT18, GRB2, SPTBN1, STAG3, HSP90AB1, SACK1D, ANXA6, ERRFI1, GLUL, PTPRF, ISYNA1, TOP2A, AMD1, ERAP1, SRSF2, FUT3, SLC7A8, SQSTM1, ATP13A3, VTCN1, DHCR24, CTPS1, UGGT1, ITSN2, ARHGAP29, SLC23A2, DDIT4, MYH10, CIT, CCNE1, LRP1, KRT8, DNMT1, YEATS2, GCN1, EFNA1, SASH1, HEY1, DRAM1, SLC5A3, LRRFIP1, HMMR, DLG5, EXTL2, HSPG2, ALDH2, HSPD1, CEBPA, GLG1, RAB17, CTNNA1, HMGB2, FOS, APOE, MICALL1, ITGB4, PALM2AKAP2, SLC2A10, FASN, EZR, HSPA5, UBR4, PRSS22, FYB1, CTH, MT-ND6, MACF1, FLNB, HUWE1, CRYBG3, SGK1, SERPINE1, ATP5F1B, HNRNPA1, TUBB, SYNE2, SYNPO, HSPA2, MBP, ALDH7A1, TAGLN2, GAPDH, REEP1, COL27A1, SLC7A7, NPEPPS, PEBP1, BCL2L11, FAM13A, PRR11, MAT2A, CCNB1, PLCG1, DSP, EIF4G1, MYO10, FURIN, AP5B1, DVL3, HSPA8, KDM1A, TMSB10, HK2, ODC1, HTRA4, MBD3, HELZ, PPP1R15B, CFAP263, IGSF3, CDV3, MMP19, PXDN, SLC3A2, GAB2, PIM1, MYCN, NCAPG, HSPB8, NCAPD2, IGF2R, IFFO2, MUC4, KRT7, COL4A1, CDK7, GJD3, HNRNPA3, SP6, GRM4, LAMC1, IMPA2, CTSH, XRCC6, PLK1, MT-CO1, CDK1, CANX, HAVCR1, CSRP1, ERVW-1, AP2B1, AKR1B1, CALR, OVOL1, FSTL3, WSB1, ADAMTSL4, CORO2A, TLE3, BHLHE40, ABHD5, CDKN1A, NUCKS1, SIN3B, COPA, KIF3C, MRPS6, SLC1A3, DBN1, TLN1, UBC, AURKA, ACTN1, TOMM20, RBMX, GOLGB1, TLE2, INPPL1, TUBA1C, PPARG, EIF1, CMIP, PDCD4, AHNAK, SCD, TRAK1, SLC7A6, KRT19, FAT2, MKI67, C2orf72, TPX2, ARL6IP1, DYNC1H1, ALDH3B1, CREB3L2, SLC5A6, KDM5B, SLC2A1, ALPG, PGF, ERVH48-1, NUP37, PRKDC, CAV1, CENPF, DLGAP5, SERPINB9, FMN1, TMT1A, TYRO3, RBM38, MYH9, LGALS3, SLC4A2, ALPP, PFKP, PSME4, SH3PXD2A, PLXND1, PRPF8, CELSR1, BPNT2, GCM1, TUBA1B, LITAF, CDH1, RHOU, LPCAT1, FXR1, UNC13D, JUND, RPL13, PPT1, CALM3
